Source: Rummagene, which extracts columns of genes from supplementary tables. Genes are given as human symbols even where the study used another organism, and not in the table's order.

Genes (1489): AAMP AAR2 AARS1 AARS2 ABCB7 ABCE1 ABCF2 ABCF3 ABHD14B ACAA2 ACADM ACAT1 ACLY ACP1 ACTB ACTC1 ACTL6A ACTN1 ACTR1A ACTR2 ACTR3 ADAR ADAT1 ADCY10 ADD3 ADI1 ADNP ADRM1 ADSS1 ADSS2 AFG3L2 AGFG1 AHCTF1 AHCY AHSA1 AIF1L AIFM1 AIMP1 AIMP2 AKAP1 AKAP11 AKAP8 AKAP8L ALB ALDH18A1 ALDH1B1 ALDH3A2 ALDH9A1 ALDOA ALG1 AMBRA1 AMFR AMOT ANAPC1 ANAPC13 ANAPC7 ANKFY1 ANKRD28 ANKRD52 ANP32E ANTXRL ANXA1 ANXA2 AP2A1 AP2S1 AP3D1 APLP2 APOC3 APP ARAF ARCN1 ARF3 ARF4 ARF5 ARFGEF1 ARFGEF2 ARG1 ARHGAP28 ARHGDIA ARHGEF2 ARIH1 ARIH2 ARL1 ARL6IP4 ARMC6 ARPC2 ARPC4 ARPC5L ASB6 ASCC1 ASCC2 ASCC3 ASH1L ASNS ATAD3B ATG2B ATP13A4 ATP1A1 ATP2A2 ATP5F1A ATP5F1B ATP5F1C ATP5ME ATP5MF ATP5MG ATP5MK ATP5PB ATP5PF ATP5PO ATP6V1A ATP6V1H ATRIP ATXN10 AUP1 AURKB BAG2 BCAS2 BCCIP BCLAF1 BMS1 BOP1 BRAT1 BRIX1 BROX BSG BTAF1 BTF3 BUB3 BUD23 BYSL C11orf98 C17orf75 C1QBP C1orf35 CAB39 CACYBP CAD CALM3 CALML5 CALR CALU CAND2 CAPRIN1 CAPZA1 CAPZA2 CAPZB CARM1 CBS CBX3 CCAR1 CCDC47 CCDC86 CCT2 CCT3 CCT4 CCT5 CCT6A CCT7 CD2BP2 CDC16 CDC23 CDC37 CDC42EP1 CDC45 CDC5L CDC73 CDIPT CDK1 CDK11B CDK2 CDK5 CDKAL1 CDKN2A CDS2 CENPV CEPT1 CFL1 CHD4 CHEK1 CHLSN CHPT1 CHTOP CHUK CHURC1 CIAO1 CIAO2B CIP2A CISD1 CKAP4 CKAP5 CKB CLCN7 CLPB CLPX CLTC CNIH4 CNN3 CNNM3 CNOT1 CNOT7 CNOT9 CNP COA3 COMMD4 COPA COPB1 COPB2 COPE COPG1 COPG2 COPS3 COPZ1 COQ5 COQ8A COX15 COX4I1 COX5A COX6C COXFA4 CPSF3 CPSF4 CPSF6 CPSF7 CPT1A CRNKL1 CRYBG3 CS CSDE1 CSE1L CSNK1A1 CSNK2A1 CSRP2 CSTB CTCF CTNNA1 CTNNB1 CTNND1 CTPS1 CTR9 CUL1 CUL4B CUL5 CWF19L1 CYFIP2 DAD1 DAP3 DARS1 DBN1 DCAF1 DCAF7 DCAF8 DCD DCP1A DCPS DCTN1 DCTN2 DCTN4 DDB1 DDOST DDX1 DDX17 DDX18 DDX20 DDX21 DDX23 DDX39A DDX3X DDX41 DDX47 DDX5 DDX50 DDX54 DDX6 DEK DHCR24 DHCR7 DHRS7B DHX15 DHX30 DHX37 DHX40 DHX8 DHX9 DIABLO DICER1 DIMT1 DIS3 DKC1 DLST DNA2 DNAAF5 DNAH8 DNAJA1 DNAJA2 DNAJB1 DNAJB11 DNAJB12 DNAJB6 DNAJC10 DNAJC19 DNAJC7 DNM2 DNMT1 DOCK7 DPH1 DPM1 DPY30 DRAP1 DRG1 DSC1 DSG1 DSG2 DSP DSTN DYNC1H1 DYNLL1 DYNLRB2 EARS2 EBNA1BP2 EBP ECD ECPAS EDC3 EDC4 EDEM3 EDRF1 EED EEF1A1 EEF1E1 EEF1G EEF2 EFHD2 EFNB3 EFTUD2 EI24 EIF1B EIF2AK2 EIF2B2 EIF2B3 EIF2B5 EIF2S1 EIF2S2 EIF2S3 EIF3A EIF3B EIF3C EIF3D EIF3E EIF3F EIF3G EIF3H EIF3I EIF3L EIF3M EIF4A1 EIF4B EIF4E2 EIF4G1 EIF5 EIF5B EIF6 ELAVL1 ELOB ELOC ELOVL1 ELOVL5 ELP1 EMD ENO1 EPPK1 EPRS1 ERAL1 ERCC2 ERH ESYT2 ETFA EWSR1 EXOC2 EXOC4 EXOC7 EXOSC10 EXOSC2 EXOSC4 EXOSC5 EXOSC7 FABP5 FAF2 FAM120A FAM162A FAM53C FANCD2 FANCI FAR1 FARSA FASN FASTKD4 FASTKD5 FAU FBXO3 FHL1 FHL2 FHOD1 FIGNL1 FIS1 FKBP10 FKBP8 FLG2 FLNA FPGT FRK FTSJ3 FUBP1 FUBP3 FUS FXR2 G3BP1 G3BP2 GAK GALK1 GANAB GAPDH GAPVD1 GAR1 GATAD2A GCDH GCN1 GEMIN4 GEMIN5 GET4 GFPT1 GGT7 GID8 GIGYF2 GLA GLB1 GLG1 GLO1 GLUD1 GNAI1 GNAI2 GNAI3 GNAS GNB1 GNB4 GNE GNG12 GNL2 GNL3 GOLGA2 GOLGB1 GOLPH3L GPAT4 GPI GPN1 GPN3 GPR180 GPRASP2 GPX8 GRWD1 GSN GSTP1 GTF2I GTF3C1 GTF3C2 GTF3C3 GTF3C4 GTF3C5 GTPBP1 GTPBP10 GTPBP4 GULP1 GYS1 H1-0 H1-10 H1-2 H1-4 H2AC21 H2AZ1 H2BC17 H2BC5 H3-7 H3Y2 HACD3 HACL2 HADHA HADHB HAUS2 HAUS6 HAX1 HBD HDAC1 HDAC2 HDGF HDGFL2 HDHD5 HEATR1 HEATR3 HECTD1 HELLS HEXIM1 HGH1 HIC2 HIGD1A HIPK1 HK1 HK2 HLA-B HLA-C HM13 HMGB1 HMGN2 HMOX1 HNRNPA0 HNRNPA1 HNRNPA2B1 HNRNPA3 HNRNPAB HNRNPC HNRNPD HNRNPDL HNRNPF HNRNPH2 HNRNPH3 HNRNPK HNRNPM HNRNPU HNRNPUL1 HNRNPUL2 HOOK1 HPRT1 HRNR HS2ST1 HSD17B11 HSD17B12 HSP90AA1 HSP90AB1 HSP90B1 HSPA2 HSPA4 HSPA5 HSPA8 HSPA9 HSPB1 HSPD1 HSPH1 HTATSF1 HTRA1 HUWE1 IARS2 IDE IDH1 IDH3A IDH3B IFT27 IFT56 IGBP1 IGF2BP1 IGF2BP3 IGF2R IK IL17F ILF2 ILF3 ILK IMMT IMPDH2 INTS1 INTS12 INTS4 INTS8 IPO11 IPO5 IPO7 IPO8 IPO9 IQSEC1 IRAK1 IRF2BP2 IRS4 ISOC1 ISYNA1 JUP KARS1 KBTBD7 KCMF1 KCNJ18 KDM1A KDM6B KEAP1 KHDRBS1 KHSRP KIDINS220 KIF11 KIF18A KLHDC2 KLHL12 KNTC1 KPNA1 KPNA2 KPNA3 KPNB1 KRI1 KRT1 KRT10 KRT14 KRT16 KRT17 KRT18 KRT2 KRT5 KRT6A KRT6B KRT73 KRT76 KRT77 KRT78 KRT8 KRT80 KRT9 LAGE3 LAMTOR1 LARP1 LARP4 LARP4B LARS1 LARS2 LAS1L LASP1 LBR LDHB LIMA1 LIMD1 LIMD2 LIMS1 LMNA LMNB1 LMNB2 LPCAT1 LPL LRP2 LRPPRC LRRC41 LRRC59 LSG1 LSM3 LTV1 LUC7L LUC7L2 LUC7L3 LYAR LYPLAL1 MACROH2A2 MAD2L1 MAEA MAGED1 MAGED2 MAGOHB MAGT1 MAIP1 MAN1B1 MAP1B MAP2K3 MAP2K7 MAPKAPK2 MAPRE1 MARS1 MAT2A MATR3 MAZ MBD3 MBNL1 MCCC1 MCM2 MCM3 MCM4 MCM5 MCM6 MCM7 MDN1 MED23 METTL13 MFN2 MICOS13 MKRN2 MLEC MLF2 MLLT11 MMS19 MNS1 MOCS3 MON2 MOV10 MRE11 MRFAP1 MRI1 MRM3 MRPL11 MRPL12 MRPL16 MRPL3 MRPL37 MRPL4 MRPL40 MRPL41 MRPL44 MRPL47 MRPL49 MRPL54 MRPS14 MRPS2 MRPS21 MRPS22 MRPS23 MRPS24 MRPS25 MRPS26 MRPS27 MRPS28 MRPS31 MRPS34 MRPS35 MRPS7 MRPS9 MRTO4 MSH2 MSH6 MSI1 MSMO1 MTA1 MTA2 MTFP1 MTHFD1 MTHFD1L MTHFD2 MTPAP MTR MTREX MTX2 MYBBP1A MYCBP MYH10 MYH9 MYL12B MYL6 MYO1D NAA10 NACA NAF1 NAMPT NAP1L1 NASP NAT10 NCAPD2 NCAPD3 NCAPG NCAPG2 NCAPH NCBP1 NCCRP1 NCLN NDUFA10 NDUFA13 NDUFA5 NDUFA9 NDUFAF3 NDUFAF4 NDUFB11 NDUFS2 NDUFS3 NDUFS7 NDUFS8 NDUFV1 NEFL NEFM NEK6 NF1 NFS1 NGDN NIFK NIPSNAP1 NIPSNAP2 NKAP NKRF NLN NMD3 NME2 NMT1 NOB1 NOL9 NOLC1 NOM1 NONO NOP14 NOP2 NOP56 NOP58 NOSIP NOTCH2 NPEPPS NPM1 NSA2 NT5DC2 NTPCR NUBP2 NUBPL NUCLEOLIN NUDC NUDT21 NUDT4B NUMB NUP107 NUP133 NUP160 NUP188 NUP205 NUP214 NUP37 NUP62 NUP85 NUP93 NUP98 NVL OBI1 OGA OGT OLA1 ORC4 ORC5 ORMDL2 ORMDL3 OSBPL8 P4HB PA2G4 PABPC1 PABPC4 PAF1 PAIP2 PALS1 PAPOLG PARP1 PC PCBP1 PCBP2 PCCA PCCB PCLO PCMT1 PCNA PCOLCE PDCD6 PDF PDHB PDIA6 PDK3 PDLIM5 PDLIM7 PDS5B PEBP1 PELO PES1 PEX1 PEX3 PFDN2 PFKL PFKP PFN1 PFN2 PGAM5 PGK1 PGRMC1 PHB1 PHB2 PHF6 PHGDH PHKA2 PHKB PHKG2 PI4KA PIGK PIH1D1 PJA2 PKM PKP1 PLBD2 PLCD3 PLEC PLEKHF1 PLK1 PLPP6 PLS3 PNKD PNN POGZ POLD1 POLD3 POLE POLE2 POLE3 POLR1A POLR1B POLR1C POLR1F POLR1G POLR2B POLR2C POLR2E POLR2H POLR2I POLR2J POLR2K POLR2L POLR3B POLRMT POP1 POU3F1 PPA1 PPAN PPFIBP1 PPIA PPIB PPM1B PPP1CA PPP1CB PPP1CC PPP2CB PPP2R1A PPP2R2A PPP3CB PPP6C PPP6R1 PPP6R3 PRDX1 PRDX2 PRDX3 PRDX4 PRDX6 PREB PRKAG2 PRKAR1A PRKAR2A PRKCI PRKDC PRMT1 PRMT3 PRMT5 PRMT6 PRORP PRPF19 PRPF3 PRPF38B PRPF39 PRPF4 PRPF40A PRPF6 PRPS1 PRPS2 PRXL2A PSMA1 PSMA2 PSMA3 PSMA4 PSMA5 PSMA6 PSMA8 PSMB1 PSMB2 PSMB4 PSMB5 PSMB6 PSMB7 PSMC1 PSMC2 PSMC3 PSMC5 PSMC6 PSMD1 PSMD11 PSMD12 PSMD13 PSMD14 PSMD2 PSMD3 PSMD4 PSMD6 PSMD7 PSMD8 PSME3 PSPC1 PTBP1 PTCD3 PTPMT1 PTPN1 PTPRF PUF60 PUM1 PWP1 PXN PYCR1 PYCR2 PYGL QARS1 QRICH1 RAB10 RAB11B RAB13 RAB1B RAB28 RAB29 RAB3GAP2 RAB5C RABGGTB RABL2A RACK1 RAD21 RAD50 RADX RAF1 RALA RALY RAN RANBP1 RANBP2 RANBP6 RANGAP1 RARS1 RARS2 RBBP4 RBM10 RBM14 RBM22 RBM25 RBM28 RBM3 RBM39 RBM4 RBM5 RBM8A RBMX RBMX2 RBX1 RCN1 RCN2 RECQL RER1 RFC2 RFC3 RFC4 RFC5 RHEB RHOT1 RHOT2 RIC8A RIF1 RIOK1 RIOK2 RIOX1 RMDN3 RNF113A RNF114 RNF121 RNF138 RNF14 RNGTT RNPS1 RO60 RPA2 RPA3 RPAP1 RPF2 RPL10 RPL10A RPL11 RPL12 RPL13 RPL13A RPL14 RPL15 RPL17 RPL18 RPL18A RPL19 RPL21 RPL22 RPL22L1 RPL23 RPL23A RPL24 RPL26L1 RPL27 RPL27A RPL28 RPL29 RPL3 RPL30 RPL31 RPL32 RPL34 RPL35 RPL35A RPL36 RPL36A RPL37A RPL38 RPL39 RPL4 RPL5 RPL6 RPL7 RPL7L1 RPL8 RPL9 RPLP0 RPLP1 RPLP2 RPN1 RPP30 RPS10 RPS11 RPS12 RPS13 RPS14 RPS15 RPS15A RPS16 RPS19 RPS19BP1 RPS20 RPS21 RPS23 RPS24 RPS26 RPS27 RPS27A RPS27L RPS28 RPS29 RPS3 RPS4X RPS5 RPS6 RPS7 RPS8 RPSA RPTOR RRM1 RRP1 RRP12 RRP1B RSL1D1 RTCB RTRAF RUVBL1 RUVBL2 S100A11 S100A7 S100A8 S100A9 SAAL1 SACM1L SAE1 SAMHD1 SAP18 SAR1A SART1 SCD SCO1 SCO2 SCOC SDAD1 SDHA SEC13 SEC16A SEC22B SEC23A SEC23IP SEC24C SEC61A1 SEC61B SEC61G SEC63 SEL1L SEMA3C SENP3 SEPTIN2 SERBP1 SERPINB12 SERPINB3 SERPINH1 SF3A1 SF3A3 SF3B1 SF3B2 SF3B3 SF3B4 SF3B5 SF3B6 SFPQ SFXN1 SFXN4 SHMT2 SIN3A SIRT1 SIRT3 SKIC3 SKIC8 SKP1 SKP2 SLBP SLC1A3 SLC1A5 SLC25A1 SLC25A10 SLC25A11 SLC25A13 SLC25A22 SLC25A3 SLC25A4 SLC25A5 SLC27A4 SLC3A2 SLC7A5 SLIRP SMARCA4 SMARCA5 SMARCC1 SMARCD2 SMARCE1 SMC1A SMC2 SMC3 SMC4 SNAP47 SND1 SNRNP200 SNRNP40 SNRNP70 SNRPA SNRPA1 SNRPB SNRPB2 SNRPC SNRPD1 SNRPD2 SNRPD3 SNRPE SNRPF SNU13 SON SPART SPNS1 SPNS3 SPTAN1 SPTBN1 SPTBN2 SPTLC1 SPTLC2 SQOR SRP14 SRP68 SRP9 SRPK1 SRPRB SRRM1 SRRM2 SRRT SRSF1 SRSF10 SRSF11 SRSF2 SRSF3 SRSF4 SRSF5 SRSF6 SRSF7 SRSF9 SSB SSR1 SSR4 SSRP1 STAG2 STARD9 STAT1 STAU1 STIP1 STK25 STK38 STK4 STON2 STRADA STRAP STT3A STT3B SUB1 SUMO3 SUPT16H SUPT5H SV2A SYNCRIP TARBP1 TARDBP TARS1 TARS2 TBC1D10B TBC1D15 TBL2 TCAF1 TCERG1 TCF25 TCOF1 TCP1 TECR TELO2 TES TFB1M TFB2M TFG TFRC TGM3 THBS1 THOC2 THOC3 THRAP3 TIMM13 TIMM23 TIMM44 TIMM50 TIMMDC1 TKT TLE4 TLR7 TM9SF3 TMA16 TMC5 TMEM126B TMEM165 TMEM192 TMEM263 TMEM33 TMEM70 TMOD3 TMPO TMX3 TNPO1 TNPO3 TOE1 TOMM20 TOMM22 TOMM70 TOP1 TOP2A TOR1AIP1 TOR1AIP2 TP53 TPI1 TPM3 TPM4 TPP2 TRA2A TRA2B TRAFD1 TRAM1 TRAP1 TRAPPC1 TRIM24 TRIM25 TRIM28 TRIM5 TRIP13 TRIP6 TRMT112 TRMT1L TRNAU1AP TRRAP TSC2 TSLIG3A TSLIG3B TSPYL1 TSR1 TTC27 TTC39A TTI1 TTK TTLL2 TUBA1A TUBA4A TUBAL3 TUBB2A TUBB2B TUBB4A TUBB4B TUBB6 TUBG1 TUBGCP2 TUFM TXN U2AF1 U2AF2 U2SURP UBA1 UBA5 UBAC2 UBE2S UBE3C UBR4 UBR5 UBTF UBXN8 UCHL3 UCK2 UFL1 UFM1 UHRF1 UMPS UNC45A UPF1 UPF3B UQCR10 UQCRC2 UQCRQ URB2 USP10 USP11 USP22 USP5 USP7 USP9X UTP6 VAC14 VCP VDAC1 VDAC2 VIM VIRMA VMP1 VPS18 VPS51 VWA8 WDR11 WDR12 WDR41 WDR55 WDR6 WDR62 WDR75 WDR77 XIAP XPO1 XPO5 XPO7 XPOT XRCC5 XRCC6 XRN2 YBX1 YBX3 YES1 YIF1A YIPF5 YLPM1 YME1L1 YTHDC2 YTHDF2 YWHAB YWHAG YWHAH YWHAQ YWHAZ YY1 ZBTB10 ZC3H11A ZC3H15 ZC3H18 ZC3H7A ZC3H7B ZC3HAV1 ZC3HAV1L ZC3HC1 ZDHHC17 ZMYM3 ZNF239 ZNF346 ZNF687 ZNG1F ZNHIT2 ZNRD2 ZRANB2 ZSCAN32 ZW10 ZWILCH
Column: mmc2.xlsx-Proteins-Ensembl_Gene_ID

Genes (1591): AAMP AAR2 AARS1 AARS2 ABCB7 ABCE1 ABCF1 ABCF2 ABCF3 ABHD14B ACAA2 ACACA ACADM ACAT1 ACLY ACP1 ACTB ACTC1 ACTL6A ACTN1 ACTN4 ACTR1A ACTR2 ACTR3 ADAR ADAT1 ADCY10 ADD3 ADI1 ADNP ADRM1 ADSS1 ADSS2 AFG3L2 AGFG1 AGK AHCTF1 AHCY AHSA1 AIF1L AIFM1 AIMP1 AIMP2 AK6 AKAP1 AKAP11 AKAP8 AKAP8L ALB ALDH18A1 ALDH1B1 ALDH3A2 ALDH9A1 ALDOA ALG1 ALYREF AMBRA1 AMFR AMOT ANAPC1 ANAPC13 ANAPC7 ANKFY1 ANKRD28 ANKRD52 ANP32E ANTXRL ANXA1 ANXA2 AP2A1 AP2S1 AP3D1 APLP2 APOC3 APP ARAF ARCN1 ARF3 ARF4 ARF5 ARFGEF1 ARFGEF2 ARG1 ARHGAP28 ARHGDIA ARHGEF2 ARIH1 ARIH2 ARL1 ARL6IP4 ARMC6 ARPC2 ARPC4 ARPC5L ASB6 ASCC1 ASCC2 ASCC3 ASH1L ASNS ATAD3B ATG2B ATP13A4 ATP1A1 ATP2A2 ATP5F1A ATP5F1B ATP5F1C ATP5ME ATP5MF ATP5MG ATP5MK ATP5PB ATP5PF ATP5PO ATP6V1A ATP6V1H ATRIP ATXN10 AUP1 AURKB BAG2 BCAS2 BCCIP BCLAF1 BMS1 BOP1 BRAT1 BRIX1 BROX BRSK2 BSG BTAF1 BTF3 BUB3 BUD23 BYSL C11orf98 C17orf75 C1QBP C1orf35 C8orf33 CAB39 CACYBP CAD CALM3 CALML5 CALR CALU CAND2 CANX CAPRIN1 CAPZA1 CAPZA2 CAPZB CARM1 CBS CBX3 CCAR1 CCDC47 CCDC86 CCT2 CCT3 CCT4 CCT5 CCT6A CCT7 CCT8 CD2BP2 CDC16 CDC23 CDC37 CDC42EP1 CDC45 CDC5L CDC73 CDIPT CDK1 CDK11B CDK2 CDK5 CDKAL1 CDKN2A CDS2 CENPV CEPT1 CETN2 CFL1 CHD4 CHEK1 CHLSN CHORDC1 CHPT1 CHTOP CHUK CHURC1 CIAO1 CIAO2B CIP2A CISD1 CKAP4 CKAP5 CKB CLCN7 CLPB CLPX CLTC CNIH4 CNN3 CNNM3 CNOT1 CNOT3 CNOT7 CNOT9 CNP COA3 COMMD4 COPA COPB1 COPB2 COPE COPG1 COPG2 COPS3 COPZ1 COQ5 COQ8A COX15 COX4I1 COX5A COX6C COXFA4 CPSF1 CPSF3 CPSF4 CPSF6 CPSF7 CPT1A CRNKL1 CRYBG3 CS CSDE1 CSE1L CSNK1A1 CSNK2A1 CSNK2B CSRP2 CSTB CTCF CTNNA1 CTNNB1 CTNND1 CTPS1 CTR9 CTTN CUL1 CUL4B CUL5 CWF19L1 CYFIP2 DAD1 DAP3 DARS1 DAXX DBN1 DCAF1 DCAF7 DCAF8 DCD DCP1A DCPS DCTN1 DCTN2 DCTN4 DDB1 DDOST DDX1 DDX17 DDX18 DDX20 DDX21 DDX23 DDX24 DDX27 DDX39A DDX3X DDX41 DDX47 DDX5 DDX50 DDX54 DDX6 DEK DHCR24 DHCR7 DHRS7B DHX15 DHX16 DHX30 DHX37 DHX40 DHX8 DHX9 DIABLO DICER1 DIMT1 DIS3 DKC1 DLG5 DLST DNA2 DNAAF5 DNAH8 DNAJA1 DNAJA2 DNAJA3 DNAJB1 DNAJB11 DNAJB12 DNAJB6 DNAJC10 DNAJC19 DNAJC7 DNM2 DNMT1 DOCK7 DPH1 DPM1 DPY30 DRAP1 DRG1 DSC1 DSG1 DSG2 DSP DSTN DYNC1H1 DYNC1I2 DYNLL1 DYNLRB2 EARS2 EBNA1BP2 EBP ECD ECPAS EDC3 EDC4 EDEM3 EDRF1 EED EEF1A1 EEF1B2 EEF1E1 EEF1G EEF2 EFHD2 EFNB3 EFTUD2 EI24 EIF1B EIF2AK2 EIF2B2 EIF2B3 EIF2B5 EIF2S1 EIF2S2 EIF2S3 EIF3A EIF3B EIF3C EIF3D EIF3E EIF3F EIF3G EIF3H EIF3I EIF3K EIF3L EIF3M EIF4A1 EIF4A3 EIF4B EIF4E2 EIF4G1 EIF5 EIF5A EIF5B EIF6 ELAVL1 ELOB ELOC ELOVL1 ELOVL5 ELP1 EMD ENO1 EPPK1 EPRS1 ERAL1 ERCC2 ERH ESYT2 ETFA EWSR1 EXOC2 EXOC4 EXOC7 EXOSC10 EXOSC2 EXOSC4 EXOSC5 EXOSC7 FABP5 FAF2 FAM120A FAM162A FAM53C FANCD2 FANCI FAR1 FARSA FASN FASTKD4 FASTKD5 FAU FBL FBXO3 FDFT1 FHL1 FHL2 FHOD1 FIGNL1 FIS1 FKBP10 FKBP8 FLG2 FLNA FLOT1 FPGT FRK FTSJ3 FUBP1 FUBP3 FUS FXR2 G3BP1 G3BP2 GAK GALK1 GANAB GAPDH GAPVD1 GAR1 GART GATAD2A GCDH GCN1 GEMIN4 GEMIN5 GET4 GFPT1 GGT7 GID8 GIGYF2 GLA GLB1 GLG1 GLO1 GLUD1 GNAI1 GNAI2 GNAI3 GNAS GNB1 GNB4 GNE GNG12 GNL2 GNL3 GOLGA2 GOLGB1 GOLPH3L GPAT4 GPATCH11 GPATCH4 GPI GPN1 GPN3 GPR180 GPRASP2 GPX8 GRWD1 GSN GSTP1 GTF2H2 GTF2I GTF3C1 GTF3C2 GTF3C3 GTF3C4 GTF3C5 GTPBP1 GTPBP10 GTPBP4 GULP1 GYS1 H1-0 H1-10 H1-2 H1-4 H2AC21 H2AZ1 H2BC17 H2BC5 H3-7 H3Y2 HACD3 HACL2 HADHA HADHB HAUS2 HAUS6 HAX1 HBD HDAC1 HDAC2 HDGF HDGFL2 HDHD5 HEATR1 HEATR3 HECTD1 HELLS HEXIM1 HGH1 HIC2 HIGD1A HIPK1 HK1 HK2 HLA-B HLA-C HM13 HMGB1 HMGN2 HMOX1 HNRNPA0 HNRNPA1 HNRNPA2B1 HNRNPA3 HNRNPAB HNRNPC HNRNPD HNRNPDL HNRNPF HNRNPH1 HNRNPH2 HNRNPH3 HNRNPK HNRNPL HNRNPM HNRNPR HNRNPU HNRNPUL1 HNRNPUL2 HOOK1 HPRT1 HRNR HS2ST1 HSD17B11 HSD17B12 HSP90AA1 HSP90AB1 HSP90B1 HSPA1B HSPA2 HSPA4 HSPA5 HSPA8 HSPA9 HSPB1 HSPD1 HSPH1 HTATSF1 HTRA1 HUWE1 IARS1 IARS2 IDE IDH1 IDH3A IDH3B IFT27 IFT56 IGBP1 IGF2BP1 IGF2BP3 IGF2R IK IL17F ILF2 ILF3 ILK IMMT IMPDH2 INTS1 INTS12 INTS3 INTS4 INTS8 IPO11 IPO4 IPO5 IPO7 IPO8 IPO9 IQSEC1 IRAK1 IRF2BP2 IRS4 ISOC1 ISYNA1 JUP KARS1 KBTBD7 KCMF1 KCNJ18 KDM1A KDM6B KEAP1 KHDRBS1 KHSRP KIDINS220 KIF11 KIF18A KLHDC2 KLHL12 KNTC1 KPNA1 KPNA2 KPNA3 KPNB1 KRI1 KRT1 KRT10 KRT14 KRT16 KRT17 KRT18 KRT2 KRT31 KRT5 KRT6A KRT6B KRT73 KRT76 KRT77 KRT78 KRT8 KRT80 KRT9 LAGE3 LAMTOR1 LARP1 LARP4 LARP4B LARS1 LARS2 LAS1L LASP1 LBR LDHA LDHB LIMA1 LIMD1 LIMD2 LIMS1 LMNA LMNB1 LMNB2 LPCAT1 LPL LRP2 LRPPRC LRRC41 LRRC59 LSG1 LSM14A LSM3 LTN1 LTV1 LUC7L LUC7L2 LUC7L3 LYAR LYPLAL1 MACROH2A2 MAD2L1 MAEA MAGED1 MAGED2 MAGOHB MAGT1 MAIP1 MAN1B1 MAP1B MAP2K3 MAP2K7 MAPKAPK2 MAPRE1 MARS1 MAT2A MATR3 MAZ MBD3 MBNL1 MCCC1 MCM2 MCM3 MCM4 MCM5 MCM6 MCM7 MDC1 MDN1 MED23 METTL13 MFN2 MICOS13 MIF MKRN2 MLEC MLF2 MLLT11 MMS19 MNS1 MOCS3 MON2 MOV10 MRE11 MRFAP1 MRI1 MRM3 MRPL11 MRPL12 MRPL16 MRPL3 MRPL37 MRPL4 MRPL40 MRPL41 MRPL44 MRPL47 MRPL49 MRPL54 MRPS14 MRPS18B MRPS2 MRPS21 MRPS22 MRPS23 MRPS24 MRPS25 MRPS26 MRPS27 MRPS28 MRPS31 MRPS34 MRPS35 MRPS7 MRPS9 MRTO4 MSH2 MSH6 MSI1 MSMO1 MT-ATP6 MT-CO2 MTA1 MTA2 MTCH2 MTFP1 MTHFD1 MTHFD1L MTHFD2 MTPAP MTR MTREX MTX2 MYBBP1A MYCBP MYH10 MYH9 MYL12B MYL6 MYO1D MZT2B NAA10 NACA NAF1 NAMPT NAP1L1 NASP NAT10 NCAPD2 NCAPD3 NCAPG NCAPG2 NCAPH NCBP1 NCCRP1 NCLN NDE1 NDUFA10 NDUFA13 NDUFA5 NDUFA6 NDUFA9 NDUFAF3 NDUFAF4 NDUFB10 NDUFB11 NDUFS1 NDUFS2 NDUFS3 NDUFS7 NDUFS8 NDUFV1 NEFL NEFM NEK6 NELFE NEU1 NF1 NFS1 NGDN NIFK NIPSNAP1 NIPSNAP2 NKAP NKRF NLN NMD3 NME2 NMT1 NOB1 NOC4L NOL9 NOLC1 NOM1 NONO NOP14 NOP2 NOP56 NOP58 NOSIP NOTCH2 NPEPPS NPM1 NSA2 NSF NT5DC2 NTPCR NUBP2 NUBPL NUCLEOLIN NUDC NUDT21 NUDT4B NUMB NUP107 NUP133 NUP160 NUP188 NUP205 NUP214 NUP37 NUP62 NUP85 NUP93 NUP98 NVL OBI1 OGA OGT OLA1 ORC4 ORC5 ORMDL2 ORMDL3 OSBPL8 P4HB PA2G4 PABPC1 PABPC4 PAF1 PAIP2 PALS1 PANK4 PAPOLG PARP1 PC PCBP1 PCBP2 PCCA PCCB PCDHB16 PCLO PCMT1 PCNA PCOLCE PDCD6 PDF PDHB PDIA6 PDK3 PDLIM5 PDLIM7 PDS5B PDXDC1 PEBP1 PELO PES1 PEX1 PEX3 PFDN2 PFDN5 PFKL PFKP PFN1 PFN2 PGAM5 PGK1 PGRMC1 PHB1 PHB2 PHF6 PHGDH PHKA2 PHKB PHKG2 PI4KA PIGK PIH1D1 PJA2 PKM PKP1 PLBD2 PLCD3 PLEC PLEKHF1 PLK1 PLPP6 PLS3 PNKD PNN POGZ POLD1 POLD3 POLE POLE2 POLE3 POLR1A POLR1B POLR1C POLR1F POLR1G POLR2A POLR2B POLR2C POLR2E POLR2H POLR2I POLR2J POLR2K POLR2L POLR3B POLRMT POP1 POU3F1 PPA1 PPAN PPFIBP1 PPIA PPIB PPM1B PPP1CA PPP1CB PPP1CC PPP2CB PPP2R1A PPP2R2A PPP3CB PPP6C PPP6R1 PPP6R3 PRDX1 PRDX2 PRDX3 PRDX4 PRDX6 PREB PRKAG2 PRKAR1A PRKAR2A PRKCI PRKDC PRMT1 PRMT3 PRMT5 PRMT6 PRORP PRPF19 PRPF3 PRPF31 PRPF38B PRPF39 PRPF4 PRPF40A PRPF6 PRPF8 PRPS1 PRPS2 PRXL2A PSMA1 PSMA2 PSMA3 PSMA4 PSMA5 PSMA6 PSMA8 PSMB1 PSMB2 PSMB3 PSMB4 PSMB5 PSMB6 PSMB7 PSMC1 PSMC2 PSMC3 PSMC4 PSMC5 PSMC6 PSMD1 PSMD11 PSMD12 PSMD13 PSMD14 PSMD2 PSMD3 PSMD4 PSMD6 PSMD7 PSMD8 PSME3 PSPC1 PTBP1 PTCD3 PTPMT1 PTPN1 PTPRF PUF60 PUM1 PWP1 PXN PYCR1 PYCR2 PYCR3 PYGL QARS1 QRICH1 RAB10 RAB11B RAB13 RAB1B RAB28 RAB29 RAB3GAP2 RAB5C RABGGTB RABL2A RACK1 RAD21 RAD50 RADX RAF1 RALA RALY RAN RANBP1 RANBP2 RANBP6 RANGAP1 RARS1 RARS2 RBBP4 RBFOX2 RBM10 RBM14 RBM22 RBM25 RBM28 RBM3 RBM39 RBM4 RBM5 RBM8A RBMX RBMX2 RBX1 RCC2 RCN1 RCN2 RECQL RER1 RFC2 RFC3 RFC4 RFC5 RHEB RHOT1 RHOT2 RIC8A RIF1 RIOK1 RIOK2 RIOX1 RMDN3 RNF113A RNF114 RNF121 RNF138 RNF14 RNGTT RNH1 RNPS1 RO60 RPA2 RPA3 RPAP1 RPF2 RPL10 RPL10A RPL11 RPL12 RPL13 RPL13A RPL14 RPL15 RPL17 RPL18 RPL18A RPL19 RPL21 RPL22 RPL22L1 RPL23 RPL23A RPL24 RPL26L1 RPL27 RPL27A RPL28 RPL29 RPL3 RPL30 RPL31 RPL32 RPL34 RPL35 RPL35A RPL36 RPL36A RPL37A RPL38 RPL39 RPL4 RPL5 RPL6 RPL7 RPL7A RPL7L1 RPL8 RPLP0 RPLP1 RPLP2 RPN1 RPN2 RPP30 RPS10 RPS11 RPS12 RPS13 RPS14 RPS15 RPS15A RPS16 RPS17 RPS18 RPS19 RPS19BP1 RPS2 RPS20 RPS21 RPS23 RPS24 RPS25 RPS26 RPS27 RPS27A RPS27L RPS28 RPS29 RPS3 RPS3A RPS4X RPS5 RPS6 RPS7 RPS8 RPS9 RPSA RPTOR RRM1 RRP1 RRP12 RRP1B RSL1D1 RTCB RTRAF RUFY1 RUVBL1 RUVBL2 S100A11 S100A7 S100A8 S100A9 SAAL1 SACM1L SAE1 SAMHD1 SAP18 SAR1A SART1 SCD SCO1 SCO2 SCOC SCRIB SDAD1 SDF4 SDHA SEC13 SEC16A SEC22B SEC23A SEC23IP SEC24C SEC61A1 SEC61B SEC61G SEC63 SEL1L SEMA3C SENP3 SEPTIN2 SERBP1 SERPINB12 SERPINB3 SERPINH1 SF3A1 SF3A3 SF3B1 SF3B2 SF3B3 SF3B4 SF3B5 SF3B6 SFPQ SFXN1 SFXN4 SHMT2 SIN3A SIRT1 SIRT3 SKIC2 SKIC3 SKIC8 SKP1 SKP2 SLBP SLC16A1 SLC1A3 SLC1A5 SLC25A1 SLC25A10 SLC25A11 SLC25A12 SLC25A13 SLC25A22 SLC25A3 SLC25A4 SLC25A5 SLC25A6 SLC27A4 SLC3A2 SLC7A5 SLIRP SMARCA4 SMARCA5 SMARCC1 SMARCD2 SMARCE1 SMC1A SMC2 SMC3 SMC4 SMPD4 SNAP47 SND1 SNRNP200 SNRNP40 SNRNP70 SNRPA SNRPA1 SNRPB SNRPB2 SNRPC SNRPD1 SNRPD2 SNRPD3 SNRPE SNRPF SNU13 SON SPART SPNS1 SPNS3 SPTAN1 SPTBN1 SPTBN2 SPTLC1 SPTLC2 SQOR SQSTM1 SRP14 SRP68 SRP9 SRPK1 SRPRB SRRM1 SRRM2 SRRT SRSF1 SRSF10 SRSF11 SRSF2 SRSF3 SRSF4 SRSF5 SRSF6 SRSF7 SRSF9 SSB SSBP1 SSR1 SSR4 SSRP1 STAG2 STARD9 STAT1 STAU1 STIP1 STK25 STK38 STK4 STON2 STRADA STRAP STT3A STT3B SUB1 SUMO3 SUPT16H SUPT5H SURF4 SV2A SYNCRIP TAF15 TARBP1 TARDBP TARS1 TARS2 TBC1D10B TBC1D15 TBC1D9B TBL2 TBL3 TCAF1 TCERG1 TCF25 TCOF1 TCP1 TECR TELO2 TES TFB1M TFB2M TFG TFRC TGM3 THBS1 THOC2 THOC3 THRAP3 TIMM13 TIMM17B TIMM23 TIMM44 TIMM50 TIMMDC1 TKT TLE4 TLR7 TM9SF1 TM9SF3 TMA16 TMC5 TMEM126B TMEM165 TMEM192 TMEM263 TMEM33 TMEM70 TMOD3 TMPO TMX3 TNPO1 TNPO3 TOE1 TOMM20 TOMM22 TOMM70 TOP1 TOP2A TOR1AIP1 TOR1AIP2 TP53 TPI1 TPM3 TPM4 TPP2 TRA2A TRA2B TRAFD1 TRAM1 TRAP1 TRAPPC1 TRIM24 TRIM25 TRIM28 TRIM5 TRIP13 TRIP6 TRMT112 TRMT1L TRNAU1AP TRRAP TSC2 TSLIG3A TSLIG3B TSPYL1 TSR1 TTC27 TTC39A TTI1 TTK TTLL2 TUBA1A TUBA4A TUBAL3 TUBB TUBB2A TUBB2B TUBB4A TUBB4B TUBB6 TUBG1 TUBGCP2 TUFM TXN U2AF1 U2AF2 U2SURP UBA1 UBA5 UBAC2 UBE2S UBE3C UBR4 UBR5 UBTF UBXN8 UCHL3 UCK2 UFL1 UFM1 UHRF1 UMPS UNC45A UPF1 UPF3B UQCR10 UQCRC2 UQCRQ URB2 USP10 USP11 USP22 USP5 USP7 USP9X UTP6 VAC14 VCP VDAC1 VDAC2 VIM VIRMA VMP1 VN1R5 VPS18 VPS51 VPS52 VWA8 WDR11 WDR12 WDR41 WDR55 WDR6 WDR62 WDR75 WDR77 XIAP XPO1 XPO5 XPO7 XPOT XRCC5 XRCC6 XRN2 YBX1 YBX3 YES1 YIF1A YIPF5 YLPM1 YME1L1 YTHDC2 YTHDF2 YWHAB YWHAE YWHAG YWHAH YWHAQ YWHAZ YY1 ZBTB10 ZC3H11A ZC3H15 ZC3H18 ZC3H7A ZC3H7B ZC3HAV1 ZC3HAV1L ZC3HC1 ZDHHC17 ZMYM3 ZNF239 ZNF346 ZNF598 ZNF687 ZNG1F ZNHIT2 ZNRD2 ZRANB2 ZSCAN32 ZW10 ZWILCH ZYX
Column: mmc2.xlsx-Proteins-Gene_Symbol

Paper: PMC12144510
